Paper: PMC10659760
Gene lists read by software from the paper's tables and supplementary files (Rummagene). Names were converted to human gene symbols, whatever the organism studied; row order is not kept.

Column: j_nipt-2023-0015_suppl_009.xlsx-4M_Tg_vs_non-Tg-Gene_symbol; j_nipt-2023-0015_suppl_009.xlsx-6M_Tg_vs_non-Tg-Gene_symbol; j_nipt-2023-0015_suppl_009.xlsx-12M_Tg_vs_non-Tg-Gene_symbol; j_nipt-2023-0015_suppl_009.xlsx-20M_Tg_vs_non-Tg-Gene_symbol; j_nipt-2023-0015_suppl_005.xlsx-Sheet1-Unnamed_1; and 1 more
Caption: Supplementary Material Details  Click here for additional data file
Genes (89): CD40, CRP, IL1R1, TYK2, TICAM1, CXCR3, IFNAR1, CCR6, IL4, ACTB, IL23A, CCR8, IFNG, TBX21, IRAK1, IRF7, STAT4, IL6, GATA3, NOD1, RORC, ICAM1, IL13, MAPK1, RAG1, HLA-A, LY96, SLC11A1, TLR5, CD86, TLR2, LYZ, STAT1, RPLP0, HLA-E, IL1B, RIGI, TLR6, TLR4, IL2, CD80, GAPDH, MYD88, TLR7, CCR5, NFKBIA, ITGAM, CD8A, FASLG, MPO, CD4, CCL5, TLR3, TLR1, IL5, TLR8, TNF, B2M, MBL2, IFNA1, IL1A, APCS, C3, FOXP3, IL18, IFNGR1, CASP1, CCL2, NLRP3, STAT3, IRF3, CSF2, JAK2, MX1, CXCL10, MAPK8, IFNB1, NOD2, STAT6, IL17A, TLR9, CCR4, CXCL8, CD14, HPRT1, TRAF6, CD40LG, NFKB1, IL10
